Gene lists read by software from the paper's tables and supplementary files (Rummagene). Names were converted to human gene symbols, whatever the organism studied; row order is not kept.

Genes (19): RUNX1 RAD21 STAG1 GABPA ERG HAP1 EZH2 CBFB EGR1 MED1 KLF1 CTCF E2F6 SMARCA4 BCL6 TBX21 BRD4 MYB TET2
Column: 41431_2022_1083_MOESM1_ESM.xlsx-Table_S7_ChIP-seq_Atlas-Unnamed_2
Caption: individuals carrying ASXL3 variants. Participant’s demographic, clinical phenotype, and variant information are in Table **S1**  Supplementary Tables S1–S8

Paper: PMC9177544
